Gene lists read by software from the paper's tables and supplementary files (Rummagene). Names were converted to human gene symbols, whatever the organism studied; row order is not kept.

Genes (1446): ABAT, ABCA1, ABCA12, ABCA8, ABCB1, ABCB11, ABCC3, ABCC5, ABCE1, ABCG2, ABHD11, ABHD4, ABHD5, ABL1, ABR, ACAA2, ACACB, ACAD10, ACADM, ACADS, ACADVL, ACBD3, ACBD4, ACKR4, ACOT11, ACOT8, ACOX1, ACP3, ACSF2, ACSF3, ACSL1, ACSL3, ACSS2, ACVR2A, ACVRL1, ADAM15, ADAM9, ADAMDEC1, ADAMTS9, ADAMTSL1, ADCY5, ADCY9, ADGRA3, ADGRE2, ADGRE5, ADGRL1, ADGRL2, ADGRL3, ADGRV1, ADH1C, ADH6, ADIRF, ADM, ADORA2B, ADRA2A, AFMID, AGFG2, AGPAT2, AGPAT4, AGR2, AGRN, AHCYL2, AHR, AIFM2, AIFM3, AKAP5, AKR1B10, AKR7L, ALAD, ALCAM, ALDH18A1, ALDH1A2, ALDH1L1, ALDH3A1, ALG1, ALG5, ALOX15, ALPK2, AMACR, AMBRA1, AMMECR1, AMN, AMOTL2, AMY2B, ANG, ANK3, ANKDD1B, ANKH, ANKMY1, ANKRD10, ANKRD22, ANKRD9, ANO6, ANO9, ANPEP, ANXA1, ANXA3, ANXA5, ANXA7, AOPEP, AP3S2, APMAP, APOBEC3B, APOBEC3C, APOL1, APOL2, APPL2, AQP1, AQP8, AQP9, ARCN1, AREG, ARF3, ARF4, ARFGAP3, ARHGAP17, ARHGAP44, ARHGEF3, ARHGEF37, ARHGEF40, ARL1, ARL13B, ARL14, ARL2BP, ARMC9, ARMCX3, ARPIN-AP3S2, ARSB, ARSJ, ASAP3, ASB13, ASCC3, ASF1A, ASPH, ASPHD2, ASRGL1, ASS1, ATG4D, ATP11B, ATP13A2, ATP13A3, ATP2C1, ATP6V1G1, ATP8A1, ATP8B4, AUH, AVIL, AXDND1, AXIN1, B3GNT7, B4GALNT2, B4GALT2, BACE2, BACH1, BAG3, BAHD1, BAIAP2L1, BATF2, BCAP29, BCAS2, BCL2A1, BCL6, BDH1, BDH2, BEST4, BGN, BHLHE40, BID, BIRC3, BKGD, BLOC1S6, BLTP1, BMAL2, BMF, BMP3, BMP5, BMX, BNIP3, BPNT1, BSG, BSPRY, BTBD3, BTG2, BTG3, BTNL8, BUB1, C12orf75, C1GALT1C1, C1orf115, C2, C2CD4A, C2orf68, C4BPA, C4BPB, C5orf15, C5orf63, C8orf82, CA12, CA2, CA8, CACNA1D, CACNB3, CALU, CAMK1D, CASP1, CASP10, CASP4, CASP5, CASP8, CAT, CATSPER2, CATSPERB, CBFB, CBLC, CC2D1A, CCDC149, CCDC9B, CCL13, CCL20, CCL28, CCNJL, CCPG1, CCSER1, CD101, CD163L1, CD209, CD274, CD276, CD36, CD55, CD82, CD9, CDA, CDC123, CDC14A, CDC25B, CDC27, CDC42BPA, CDC42BPG, CDC42EP4, CDH3, CDHR1, CDK10, CDK18, CDK2AP1, CDKN2B, CDX2, CEACAM6, CEBPA, CELSR1, CEMIP, CENPV, CENPW, CEP55, CEP95, CFAP36, CFB, CFD, CFI, CGN, CGNL1, CHI3L1, CHKA, CHL1, CHP2, CHPF, CHPT1, CHST3, CIPC, CKAP4, CLDN12, CLDN2, CLDN23, CLEC10A, CLIP1, CLIP2, CLSTN2, CLUH, CLYBL, CMBL, CMTM6, CNKSR3, CNN2, CNNM2, CNST, CNTN3, CNTN4, COG6, COL4A5, COL6A5, COL9A2, COPB1, COPB2, CORO7, COX17, COX5B, CPE, CPEB3, CPT1A, CPT1B, CPT2, CPXM1, CRAT, CRELD2, CROT, CRYL1, CS, CSE1L, CSF3R, CSKMT, CTLA4, CTNNAL1, CTSA, CTSE, CTSO, CTTNBP2, CWH43, CXCL1, CXCL10, CXCL11, CXCL16, CXCL2, CXCL3, CXCL5, CXCL6, CXCL8, CXCR2, CYC1, CYCS, CYP27A1, CYP2B6, CYP2C18, CYP2S1, CYP3A5, CYP4F12, DAAM2, DAGLA, DAPK2, DAPP1, DCPS, DDAH2, DDB2, DDC, DDOST, DECR1, DEGS1, DEPDC5, DEPDC7, DGKD, DGKQ, DHCR7, DHRS11, DISP2, DLL4, DMD, DNAH1, DNAH7, DNAI4, DNAJA1, DNAJB11, DNAJC1, DNAJC10, DNAJC12, DNAJC3, DNTTIP1, DOC2B, DOCK1, DPF3, DPY19L1, DPY19L3, DQX1, DRAM1, DRAM2, DTX4, DUOX1, DUOX2, DUOXA2, DUSP4, DYNC1LI1, ECE1, ECHDC2, ECHS1, ECI1, ECT2, EDEM1, EDIL3, EEPD1, EFNA1, EGR1, EHD1, EHHADH, EID1, EIF5A2, ELL2, ELOVL7, EMB, EMP1, ENAH, ENC1, ENGASE, ENTPD5, ENTPD7, EOGT, EPB41L1, EPB41L4A, EPB41L5, EPHA2, EPHA4, EPHX2, EPN1, EPPK1, ERBB2, EREG, ERH, ERI1, ERLEC1, ERO1A, ESPN, ESRRA, ETFA, ETFB, ETFDH, ETNK1, ETV7, EXD3, EXOC5, EXOC6, EXOC6B, EYA2, F13A1, FAAH, FABP1, FABP6, FADS1, FADS2, FAIM, FAM114A1, FAM13A, FAM177B, FAM219B, FAM234A, FAM3B, FAM3C, FAM3D, FAM47E-STBD1, FAP, FAR2, FAS, FASTKD1, FASTKD4, FBXL5, FBXO32, FCGR3B, FCGRT, FDX1, FFAR4, FGF7, FGFR2, FGFR3, FGGY, FKBP11, FKBP9, FLNB, FLVCR1, FMN1, FMO4, FMOD, FN1, FOS, FOXA2, FOXD2, FOXN3, FOXO4, FREM1, FRMD1, FRMD3, FSD1L, FSIP2, FUCA2, FURIN, FUT8, G0S2, GABBR1, GABRA2, GABRP, GALC, GALNT2, GALNT3, GALNT4, GALNT5, GAREM1, GBA2, GBA3, GBP1, GCG, GCLM, GCNT1, GCNT2, GCOM1, GDF15, GFOD1, GFUS, GIPC2, GJA1, GJB1, GJB3, GLB1L2, GLDN, GLP2R, GLRX, GLUL, GLYCTK, GNA14, GNA15, GNE, GNL2, GNPNAT1, GOLGA5, GOLT1B, GORASP2, GOT1, GPR157, GPR180, GPR39, GPRIN3, GPT, GPX2, GRAMD1C, GRAMD2B, GREM1, GRINA, GSTM3, GSTO2, GTF2E2, GTF3A, GTPBP2, GUCA2A, GUCA2B, GULP1, GXYLT2, HADHA, HADHB, HAS3, HAT1, HAVCR1, HDGFL3, HDHD3, HDHD5, HEATR3, HEBP1, HENMT1, HGD, HHIP, HIC1, HID1, HIF1A, HINFP, HLA-DRA, HLA-G, HM13, HMGA2, HMGCS2, HMOX1, HNF1B, HOXA10, HOXA3, HOXA5, HOXA9, HOXB13, HOXB3, HOXB6, HOXD13, HPGDS, HPSE, HR, HS6ST1, HSBP1L1, HSD17B11, HSD17B2, HSD3B2, HSDL2, HSPA2, HSPA5, HSPB1, HTR4, HYI, HYOU1, IARS1, ICAM1, IDO1, IFI16, IFIT2, IFIT3, IFITM3, IFT140, IFT22, IGFBP5, IGSF9, IKBIP, IL15RA, IL1B, IL1RN, IL33, IL6R, IMPA2, IMPDH1, INF2, ING4, INHBA, INO80E, INPP5J, INSL5, IP6K2, IQGAP2, IQSEC2, IRAK3, IRF1, IRS1, IVNS1ABP, JAK2, JPH1, KANSL1L, KANTR, KBTBD11, KCND3, KCNE3, KCNK5, KCNK6, KCTD12, KCTD14, KDELR2, KDELR3, KIAA1671, KIF1B, KIF2A, KIFAP3, KIFC2, KLF8, KLHL2, KLK10, KMT2E, KPNA2, KRT17, KYNU, LAMA2, LAMC2, LAMP3, LANCL3, LAPTM4A, LARGE1, LCN2, LDHB, LDHD, LEFTY1, LETMD1, LGI4, LIAS, LIF, LILRB4, LILRB5, LIPG, LLGL2, LMAN1, LMTK2, LOC102724023, LPCAT1, LPCAT3, LPGAT1, LPIN1, LPIN3, LRG1, LRIG2, LRP12, LRP4, LRP6, LRP8, LRPAP1, LRRC8B, LRRK2, LRRN2, LYN, LYPD5, LYSMD2, LYVE1, LYZ, MAFF, MAGED2, MAGI1, MAML2, MANBA, MANF, MAP2K5, MAP3K5, MAP3K6, MAP3K8, MAP4K4, MAP9, MAPRE3, MARCKS, MARVELD3, MAST2, MATCAP1, MATN2, MCFD2, MCRIP2, MCTS1, MCUB, MDM2, ME1, ME2, ME3, MEP1B, MESD, MEST, MGAT4A, MGAT4B, MGLL, MGST3, MIA3, MIB2, MICAL3, MICALL2, MIDEAS, MIER3, MIGA2, MIPOL1, MLKL, MLPH, MMADHC, MME, MMP1, MMP10, MMP12, MMP3, MMP7, MMP9, MMRN1, MNDA, MOCS1, MOGAT3, MORC4, MPG, MPP7, MPST, MPV17L, MRPL34, MSANTD3, MSI2, MT-ND6, MT1F, MT1G, MTCL1, MTHFD2, MTMR11, MTMR6, MUC1, MUC13, MUC5AC, MUC5B, MUTYH, MVB12B, MYL5, MYO1B, MYO1D, MYO9A, MYZAP, MZT1, NAAA, NAALADL2, NADSYN1, NAMPT, NAT2, NBEAL1, NBN, NBPF1, NBPF11, NBPF12, NBPF14, NCALD, NCKAP5, NCOA1, NCOA7, NCOR2, NDRG1, NEBL, NECAB3, NEDD1, NEDD4, NEGR1, NETO2, NEU1, NEURL1B, NFKBIA, NFKBIZ, NGEF, NHERF1, NHERF4, NIFK, NIT1, NLN, NLRP2, NMD3, NME1, NMT1, NOL4L, NOMO2, NOS2, NPHP3, NPNT, NPY1R, NQO1, NQO2, NR1H3, NR1H4, NR1I2, NR6A1, NRARP, NSMF, NT5C, NT5DC3, NTPCR, NUAK2, NUBPL, NUCB2, NUP58, NXPE3, NYNRIN, OAF, OASL, OCRL, ODC1, OLFM1, OLFM4, OPLAH, OPN3, OSBPL1A, OSBPL7, OSBPL8, OSTC, OTC, OTOP2, OTUD7A, OXCT1, P2RY1, P2RY14, P3H2, P4HB, PADI2, PAICS, PALMD, PAM, PANX1, PAPSS1, PAPSS2, PAQR4, PAQR5, PARD3B, PARM1, PARP8, PARP9, PBLD, PBX1, PCBD2, PCCA, PCDH17, PCK1, PCLO, PCSK1, PCSK5, PDE1C, PDE4B, PDE6A, PDE8A, PDE9A, PDGFD, PDIA3, PDIA4, PDIA5, PDIA6, PDK2, PDK3, PDK4, PDLIM2, PDP1, PDZK1IP1, PEA15, PECR, PELI2, PER3, PEX11A, PEX26, PFKFB2, PFKFB3, PFKL, PGAP3, PGD, PGM1, PGM2L1, PGM3, PHGR1, PHKG2, PHLDA1, PHLDB1, PHLPP1, PHLPP2, PHTF1, PHYH, PHYKPL, PI3, PI4K2B, PIGK, PIGZ, PIK3AP1, PIK3C2B, PIK3R3, PIM3, PITPNC1, PITPNM2, PITX2, PJA1, PKDCC, PKIA, PKIB, PKM, PLA2G2A, PLA2R1, PLAGL1, PLAT, PLAU, PLAUR, PLCD1, PLCD3, PLCE1, PLCG2, PLEKHG6, PLEKHH1, PLEKHH2, PLIN2, PLLP, PLOD2, PLPP1, PLPP3, PLS3, PLSCR1, PLXNA1, PLXNA2, PMAIP1, PMEPA1, PMFBP1, PMM1, PNPLA2, PNPLA7, POC1B-GALNT4, POLD3, PON2, POR, PPA1, PPARA, PPARD, PPARG, PPARGC1A, PPARGC1B, PPFIA3, PPIB, PPIL1, PPIP5K1, PPP1R12B, PPP1R14C, PPP2R3A, PPP4R1, PRAC1, PRAG1, PRAP1, PRDX4, PRELID2, PREX2, PRKAB1, PRKAR1A, PRKAR2B, PRKCA, PRKG2, PRR15, PRR5L, PRRC1, PRRX1, PRXL2A, PSD3, PSMA3, PSMB9, PTCH1, PTGDR, PTGDR2, PTGR1, PTGS2, PTK6, PTP4A2, PTPN13, PTPRB, PTPRF, PTPRR, PUS3, PWWP2B, PXMP2, PYY, QSOX1, RAB17, RAB18, RAB27A, RAB31, RAB3B, RAB3D, RAB40C, RAB8B, RAC2, RAD52, RAP2A, RAPGEF3, RAPGEFL1, RASGEF1B, RAVER2, RCAN3, RCCD1, RCN1, RCN3, RDH11, RECQL, REG1B, REG4, RETREG2, RETSAT, REXO1, RFXANK, RGS2, RGS5, RHOB, RHOBTB3, RILP, RIPK2, RMDN2, RNASE4, RNF128, RNF135, RNF145, RNF149, RNF157, RNF207, RNF24, RNPC3, ROR2, RPN2, RPP25, RPS29, RPS6KA6, RRAS2, RRM2, RSRP1, RTEL1, RUFY3, RUNDC3B, S100A11, S100A8, S100A9, S100P, SAA1, SAA2, SACK1G, SAMD9L, SAR1A, SBNO2, SCARA3, SCD, SCEL, SCFD1, SCG2, SCIN, SCNN1G, SCO1, SCUBE1, SCUBE2, SDCBP, SDR16C5, SDR42E1, SEC13, SEC22B, SEC23B, SEC24A, SEC24D, SEC31A, SEC31B, SEC61A1, SEL1L3, SELE, SELENBP1, SELENOF, SELP, SEMA5A, SEPHS2, SERP1, SERPINA1, SERPINA3, SERPINB3, SERPINB4, SERPINB5, SERPINB7, SERPINB9, SESTD1, SETD7, SFXN1, SFXN5, SGK2, SGMS1, SH2B1, SH2D7, SH3BP1, SH3RF2, SHCBP1, SHISA5, SHROOM1, SIGLEC1, SIL1, SIRT5, SKA2, SLC10A7, SLC12A8, SLC15A1, SLC16A1, SLC16A14, SLC16A4, SLC16A5, SLC17A4, SLC17A9, SLC19A3, SLC1A1, SLC20A1, SLC22A5, SLC25A20, SLC25A32, SLC25A33, SLC25A34, SLC26A2, SLC27A4, SLC28A2, SLC28A3, SLC2A3, SLC30A1, SLC30A10, SLC30A7, SLC33A1, SLC35G1, SLC36A1, SLC37A1, SLC37A2, SLC38A4, SLC38A5, SLC39A4, SLC39A5, SLC39A6, SLC39A7, SLC39A8, SLC3A1, SLC40A1, SLC49A4, SLC4A10, SLC51A, SLC51B, SLC52A3, SLC5A1, SLC60A1, SLC66A2, SLC6A14, SLC6A20, SLC6A9, SLC7A11, SLC9A3, SLC9A7, SLC9D1, SLCO4A1, SLFN5, SLIT2, SLPI, SMAD3, SMAD5, SMAD7, SMAD9, SMCO4, SMIM8, SNORC, SNPH, SNX10, SNX30, SNX33, SOAT1, SOCS3, SOD2, SOD3, SORBS3, SORD, SOS2, SOSTDC1, SOWAHA, SOWAHB, SOX6, SP110, SPCS3, SPHK2, SPINK1, SPINK5, SPIRE2, SPMIP4, SPNS2, SPP1, SPPL2B, SPRED2, SPRY2, SPTBN2, SQLE, SRD5A3, SRI, SRP54, SRP72, SRPRB, SSR1, SSR3, ST3GAL1, ST3GAL4, ST6GALNAC1, ST6GALNAC4, ST6GALNAC6, STAB1, STAMBPL1, STAP2, STARD4, STAT3, STBD1, STC1, STEAP3, STING1, STK3, STOM, STON2, STOX2, STRIP2, STS, STT3A, SUCLG1, SUCLG2, SUCO, SULF2, SULT1A1, SULT1A2, SULT1C2, SUOX, SURF4, SYDE2, SYNGR2, SYNPO, SYTL1, SYTL5, TANK, TAP1, TAPBP, TBC1D12, TBC1D8, TBX2, TBX3, TBXAS1, TC2N, TCN1, TEF, TENT5A, TENT5C, TET3, TFF1, TGFA, TGFBR1, TGM2, TIFA, TIMP1, TINAG, TINAGL1, TIPARP, TLCD4, TLCD4-RWDD3, TLE2, TLN2, TM9SF4, TMC5, TMCC3, TMED3, TMED7, TMED9, TMEM107, TMEM120A, TMEM131, TMEM139, TMEM141, TMEM161B, TMEM165, TMEM170A, TMEM171, TMEM184A, TMEM184B, TMEM200A, TMEM220, TMEM238, TMEM263, TMEM38B, TMEM39A, TMEM63C, TMEM65, TMEM94, TMF1, TMT1B, TMX4, TNFRSF10A, TNFRSF10C, TNFRSF11B, TNFRSF6B, TNFRSF9, TNIK, TNIP3, TNXB, TP53INP2, TPK1, TPM4, TPRN, TPST2, TRABD2A, TRAF3IP2, TRAFD1, TRAM1, TRHDE, TRIB2, TRIM22, TRIM29, TRIM3, TRIM47, TRIM5, TRIM69, TRIM8, TRIP10, TRIQK, TRPM4, TRPV3, TSEN2, TSKU, TSPAN13, TSPAN7, TSR1, TST, TSTD1, TTC31, TTC39A, TTC9, TTL, TTYH3, TUBA4A, TUBAL3, TUBB2A, TULP3, TUSC3, TVP23B, TWSG1, TXLNA, TXNDC15, TXNDC9, UBA6, UBD, UBE2D1, UBE2L6, UBLCP1, UBQLN1, UFM1, UGDH, UGT1A1, UGT1A10, UGT1A6, UGT1A7, UGT1A8, UGT1A9, UGT2A3, ULK3, UNC13D, UNC5B, UPP1, URAD, USO1, USP13, USP2, UTP11, UXS1, VIPR1, VLDLR, VMA21, VMA22, VNN1, VNN2, VPS13A, VSIG10, VSIG4, VSNL1, VWA1, VWA8, WARS1, WFDC2, WSCD1, XBP1, XDH, XPR1, XYLT2, YBX2, YES1, YIPF2, YIPF5, ZBP1, ZBTB18, ZC3H12A, ZCCHC14, ZDHHC23, ZFHX3, ZFYVE19, ZG16B, ZMIZ1, ZNF217, ZNF267, ZNF281, ZNF326, ZNF395, ZNF439, ZNF44, ZNF462, ZNF486, ZNF511-PRAP1, ZNF608, ZNF688, ZNF703, ZNF704, ZNF768, ZNF787, ZNF789, ZNF808, ZNF814, ZNF862, ZNF891, ZNFX1, ZSCAN31
Column: jjaa021_suppl_supplementary_table_1.xlsx-PSC-IBD_vs_UC_DEGs-Gene_name
Caption: expressed [930 upregulated and 732 downregulated] [Figure 2c]. The full list is provided as **Supplementary File 1**  Click here for additional data file

Paper: PMC7392170 (part 2 of 2)
